Paper: PMC10136056
Gene lists read by software from the paper's tables and supplementary files (Rummagene). Names were converted to human gene symbols, whatever the organism studied; row order is not kept.

Column: NIHMS1891815-supplement-1.xlsx-Suppl_Table_1-Unnamed_17
Caption: 4267 unique CpGs were significantly associated with smoking cessation, as we have summarized in **Supplemental Table 1**
Genes (1893): AADAT, ABCC1, ABCC4, ABHD15, ABHD16A, ABI3, ABR, ABTB2, ABTB3, ACACA, ACAP3, ACHE, ACOT2, ACOT7, ACOX2, ACOX3, ACOXL, ACSBG1, ACSF2, ACSF3, ACSL6, ACSM3, ACSS3, ACTB, ACTN1, ACTN4, ACVR1B, ADAM12, ADAMTS10, ADAMTS14, ADAMTS16, ADAMTS2, ADAMTS3, ADAMTSL4, ADAP1, ADARB1, ADCY9, ADD3, ADGRA2, ADGRB2, ADGRG1, ADGRG5, ADGRL1, ADH1C, ADHFE1, ADK, ADO, ADORA2B, ADPRH, ADRA1D, ADRA2A, ADSL, ADSS1, ADTRP, AGAP1, AGBL4, AGO2, AGTRAP, AHCYL2, AHDC1, AHRR, AIP, AIRE, AJAP1, AK1, AK8, AKAP13, AKAP8L, AKR1A1, AKT1, AKT3, ALAS1, ALDH1A3, ALDOA, ALKAL1, ALPG, ALPI, ALPP, AMOTL1, ANK1, ANKFY1, ANKLE1, ANKRD11, ANKRD16, ANKRD33B, ANKRD44, ANKS1A, ANKS1B, ANPEP, ANXA13, ANXA4, AOC2, AP1M1, AP2A2, APBA2, APBA3, APC, APH1B, APOBEC3A, APOL3, APPL1, AQP1, AQP12B, AR, ARAP1, ARF1, ARHGAP10, ARHGAP20, ARHGAP21, ARHGAP26, ARHGAP29, ARHGDIA, ARHGEF10, ARHGEF12, ARHGEF25, ARHGEF26, ARHGEF3, ARHGEF4, ARID1A, ARID3A, ARID5B, ARL3, ARL4C, ARL5C, ARMC2, ARMC7, ARMH4, ARPC1B, ARRB1, ARRDC2, ARSJ, ARTN, ARVCF, ARX, ASAP1, ASB2, ASCL2, ASIC2, ASNS, ASPSCR1, ATF3, ATF4, ATF6B, ATG16L2, ATOH8, ATP10A, ATP11A, ATP1B1, ATP2B4, ATP8A2, ATP8B2, ATP9A, ATXN2, ATXN7L1, AVP, AVPR1B, AXIN1, B3GALNT1, B3GALT4, B3GALT5, B4GALNT4, B4GALT1, B4GALT7, BABAM2, BAG6, BAHCC1, BAHD1, BAIAP2, BANP, BARD1, BASP1, BATF2, BCAN, BCAS3, BCAS4, BCAT1, BCKDK, BCL11A, BCL11B, BCL2, BCL3, BCL6, BCL7A, BCO1, BCOR, BDNF, BEND4, BHLHA9, BHLHE40, BIK, BIN1, BLK, BLOC1S3, BMF, BMP4, BNIP2, BOC, BRCA2, BSDC1, BSN, BST2, BTBD19, BTF3, BZW1, C10orf105, C10orf95, C19orf44, C1QTNF3, C1QTNF5, C22orf39, C3orf18, C4orf36, C5AR2, C6orf132, CA10, CA5A, CACHD1, CACNA1C, CACNA1D, CACNA2D1, CACNA2D4, CACNB2, CACUL1, CAD, CALHM2, CAMK2A, CAMKK1, CAMTA1, CAND1, CAP2, CAPN2, CAPN3, CAPN8, CAPZA2, CAPZB, CARD11, CARS2, CAVIN1, CAVIN3, CBFA2T3, CBFB, CBX5, CBX7, CC2D2A, CCDC102B, CCDC127, CCDC24, CCDC33, CCDC57, CCDC71, CCDC80, CCDC88B, CCDC88C, CCDC92, CCL2, CCL22, CCM2, CCND3, CCNJL, CD247, CD28, CD2BP2, CD300A, CD300LG, CD302, CD33, CD38, CD44, CD59, CD72, CD82, CD96, CDC42BPB, CDC7, CDH2, CDH4, CDIP1, CDK20, CDK2AP1, CDK6, CDKAL1, CDKN1A, CDYL, CELF1, CELSR1, CENATAC, CENPB, CEP135, CERS4, CFAP46, CFI, CFLAR, CGAS, CHADL, CHCHD4, CHD3, CHD9, CHGA, CHLSN, CHMP4B, CHRM2, CHRNA5, CHST8, CHSY1, CIMAP1B, CISH, CLASP1, CLDN10, CLDN19, CLDND1, CLEC14A, CLEC16A, CLEC17A, CLEC3B, CLIP3, CLN5, CLNK, CLSTN1, CLU, CLUL1, CLVS2, CMIP, CNN3, CNNM1, CNOT12, CNP, CNR2, CNTNAP1, CNTNAP2, CNTNAP5, COASY, COBL, COL14A1, COL1A1, COL22A1, COL24A1, COL25A1, COL26A1, COL5A1, COL9A1, COLEC11, COLEC12, COMMD7, CORO2B, COTL1, CPA3, CPAMD8, CPNE3, CPNE5, CPOX, CPQ, CPVL, CPXM1, CR1, CRACDL, CRACR2A, CRAMP1, CRB2, CRCP, CREG1, CREM, CRMP1, CROCC, CRTAC1, CRTC1, CRTC2, CRYGN, CRYL1, CSF2, CSF2RB, CSF3R, CSNK1D, CSNK1G2, CSRNP1, CSRP1, CTBP1, CTBP2, CTDP1, CTF1, CTNNBIP1, CTSL, CTTN, CUEDC1, CUTA, CUX1, CX3CR1, CXCR2, CXCR5, CXXC5, CYLD, CYP1A1, CYP1B1, CYP26B1, CYP2S1, CYREN, CYSTM1, CYTH4, CYTIP, DAAM2, DACH2, DACT2, DAPK2, DAXX, DBP, DBX2, DCAF12L2, DCTN1, DCTN2, DCTPP1, DDA1, DDHD1, DDIT4, DDR1, DELE1, DENND1A, DENND1C, DENND4A, DGKA, DGKD, DGKE, DGKZ, DHRS12, DHRS3, DHTKD1, DHX33, DIABLO, DIP2C, DIPK1A, DKK3, DLC1, DLEU7, DLG5, DLGAP4, DMBT1, DMTN, DNAJC17, DNAJC6, DNASE1L2, DNM3, DNMT3A, DNTT, DOC2B, DOCK5, DOK2, DOK4, DOK5, DOK7, DPF1, DPM2, DPP10, DPP9, DPYSL4, DRAM1, DRC10, DTHD1, DTNB, DTX1, DUOX1, DUS1L, DUS2, DUSP2, DUSP23, DUSP4, DUSP6, DYNC2I1, E2F1, EAF1, EBF2, EBF3, ECE1, ECEL1, ECI1, ECRG4, EDARADD, EDC3, EDN2, EEF2, EEIG1, EFCC1, EFEMP2, EFNA1, EFNA5, EFR3B, EGFL7, EGFLAM, EGFR, EGLN1, EGLN2, EGR1, EHBP1L1, EHD1, EHD4, EIF4G1, ELAVL4, ELK3, ELL2, ELL3, ELMO1, ELOA, ELOVL2, ELOVL6, ELP6, EMILIN1, EMP1, EN2, ENOX1, ENTPD4, ENTR1, EOMES, EPB41, EPB41L3, EPHA6, EPS15, ERBB4, ERCC1, ERG, ERGIC1, ERICH1, ESPN, ETNK2, ETS1, ETS2, ETV6, EVA1B, EVC, EVC2, EXOC2, EXOC3L4, EXT1, EYA4, EZR, F2, F2RL1, F2RL3, FA2H, FAAP20, FAM110A, FAM110C, FAM124B, FAM131A, FAM171A1, FAM171A2, FAM181B, FAM20C, FAM222B, FAM53B, FAT1, FAXDC2, FBLN2, FBLN7, FBRSL1, FBXL14, FBXL16, FBXL18, FBXO10, FBXO17, FBXO5, FCHO1, FCMR, FCN2, FCRLB, FCSK, FECH, FES, FGD5, FGF13, FGF18, FGF2, FGF22, FGF23, FGFBP2, FGFR2, FGR, FHOD3, FITM1, FKBP1A, FKBP5, FLNB, FLNC, FLOT1, FLRT2, FNBP1, FNIP2, FOXA2, FOXB2, FOXD2, FOXD3, FOXF1, FOXG1, FOXI2, FOXJ3, FOXN3, FOXP1, FOXP4, FOXRED2, FRMD4A, FSCN1, FSIP1, FURIN, FUT6, FUT9, FYN, FZD1, GABRB2, GABRE, GABRQ, GADD45GIP1, GAK, GAL3ST3, GALE, GALK1, GALNS, GALNT16, GALNT17, GALNT2, GALNT5, GALNT7, GALNT9, GALR1, GARIN5B, GAS7, GATA3, GATD3, GBP5, GBX2, GCSAML, GDF10, GDF11, GDF6, GDNF, GFI1, GGA2, GGA3, GGT1, GIMAP8, GIPC1, GIT1, GJC1, GJD2, GLB1L2, GLIS1, GLOD5, GMDS, GNA12, GNG11, GNG12, GNG7, GNPDA1, GP1BA, GP5, GP6, GPC4, GPD2, GPR132, GPR15, GPR162, GPR25, GPR39, GPR55, GPR62, GPR68, GPRASP3, GPRIN2, GPRIN3, GPSM3, GPX1, GRAMD4, GRIK3, GRK5, GRM2, GRM4, GRM6, GRN, GSE1, GSTO1, GSTO2, GSX1, GTPBP1, GTPBP2, GULP1, GYPC, H2BC11, H6PD, HACL2, HADH, HAP1, HDAC1, HDAC4, HDGF, HHEX, HIC1, HIF3A, HIPK2, HIVEP3, HK1, HK3, HLA-DMA, HLA-E, HLCS, HMGA1, HMGCLL1, HMHB1, HMX3, HNRNPA1, HNRNPA2B1, HNRNPF, HNRNPL, HNRNPUL1, HOPX, HOXA4, HOXA6, HOXA7, HOXA9, HOXB2, HOXB3, HOXB4, HOXC13, HOXD1, HOXD11, HOXD8, HOXD9, HPN, HPS4, HPSE2, HRH1, HS3ST6, HS6ST1, HSD17B14, HSD17B8, HSPB1, HTRA1, HTRA2, HTRA3, HTT, HUS1, ICAM3, ICOS, IFFO2, IFIT3, IFITM1, IFITM3, IFT122, IFT172, IFT81, IGDCC3, IGF1R, IGF2BP1, IGF2BP3, IGFBP7, IGLL1, IGSF9B, IKBKE, IL16, IL17RC, IL17RE, IL18, IL1RAP, IL2RB, IL3, IL32, IL36R, IL4R, IL7, ILDR1, IMMP2L, IMP3, INF2, INPP5D, INPP5E, INPP5K, INTS1, IQCN, IQGAP2, IQSEC1, IRF2BP1, IRF5, IRF8, IRS2, IRS4, IRX1, IRX3, IRX5, ISG15, ISL1, ITCH, ITGA11, ITGA2B, ITGAL, ITGAM, ITGAX, ITGB2, ITGB5, ITIH1, ITM2C, ITPK1, ITPKB, ITPR1, ITPRIPL2, JADE1, JADE2, JAG2, JAML, JARID2, JCAD, JMJD8, JTB, KANK2, KANK4, KAT6A, KAZALD1, KCNA3, KCNA4, KCNAB3, KCNIP3, KCNJ11, KCNJ6, KCNJ8, KCNN4, KCNQ1, KCP, KDM2B, KDR, KIAA0319L, KIAA0513, KIAA1614, KIF12, KIF13B, KIF1C, KIF22, KIF26A, KIF26B, KIF3C, KIF5C, KIF7, KIRREL3, KLC2, KLF11, KLF13, KLF16, KLF2, KLF4, KLF6, KLHDC4, KLHDC7B, KLHDC8B, KLHL33, KLHL6, KLK1, KMT2A, KMT5A, KRT1, KRT71, KRT8, KRTAP5-10, KRTAP5-8, KSR1, LAMA1, LAMP1, LAPTM4A, LARP4B, LAT, LATS2, LBX1, LCOR, LDB2, LDLR, LDLRAD3, LDLRAP1, LDOC1, LEF1, LEFTY2, LFNG, LGALS7, LGALS7B, LGI2, LGR6, LHPP, LIM2, LIMD2, LIME1, LIMK2, LIMS1, LINGO3, LMF1, LMNA, LMO1, LMO7, LMX1B, LNX2, LOXL1, LOXL3, LPAR2, LPAR6, LPCAT1, LPIN1, LPP, LRIG1, LRMDA, LRP5, LRP6, LRRC32, LRRC43, LRRC47, LRRC8D, LRRN4CL, LSM4, LSP1, LST1, LTA, LTB, LTB4R, LUM, LY6G5C, LY86, LYN, LZTS2, MACROD1, MACROD2, MAD1L1, MAFG, MAG, MAL2, MAML2, MAN1A1, MAN1C1, MANF, MAP1A, MAP2K3, MAP2K5, MAP3K14, MAP3K5, MAP4K4, MAPK13, MAPK7, MAPKBP1, MAS1L, MATN2, MBLAC1, MBNL2, MBP, MBTPS1, MCC, MCF2L, MDC1, ME3, MECOM, MED12L, MED15, MED20, MEGF6, MEOX1, METRNL, METTL26, MFHAS1, MFSD2B, MGAT3, MGRN1, MIB2, MIDEAS, MIER1, MIGA2, MINDY1, MINK1, MKX, MLPH, MLXIP, MMP16, MMP9, MNMIP1, MOB3A, MOB3B, MPC2, MPI, MPL, MPRIP, MRO, MRPL55, MRTO4, MS4A1, MS4A15, MSH5, MSI2, MSMP, MSRB3, MSX2, MT1M, MT2A, MTERF2, MTFP1, MTFR1L, MTRFR, MTSS1, MTURN, MVB12B, MVP, MXD3, MYCBP2, MYH10, MYH6, MYH9, MYLK, MYLK3, MYO10, MYO1C, MYO1G, MYO5C, MYO7B, MYO9B, MYOD1, MYOF, MYOM1, MYOM2, N4BP2L1, NADK, NADK2, NADSYN1, NALCN, NAT8, NAV1, NAV2, NCAM1, NCAPH, NCF4, NCMAP, NCOR2, NDE1, NDUFA11, NDUFS5, NEBL, NEFL, NEFM, NEK6, NELL1, NEURL1B, NEURL3, NEUROG1, NFATC1, NFATC2, NFE2, NFE2L2, NFE2L3, NFIC, NFKBIA, NFKBIE, NFKBIL1, NGF, NHLH2, NHS, NID1, NKG7, NKX2-1, NKX2-6, NKX6-2, NKX6-3, NME9, NMUR1, NOD2, NOL4L, NOMO3, NOS1, NOS1AP, NOTCH1, NOTCH3, NOTCH4, NPAS2, NPFFR1, NPHP4, NPM1, NPPA, NPY5R, NR1H3, NR2F6, NRARP, NRDC, NREP, NRG1, NRG2, NRROS, NRXN2, NSD1, NSL1, NSMF, NT5C1A, NT5C2, NTAN1, NTF3, NTHL1, NTPCR, NTSR2, NUP43, NWD1, NWD2, NXN, NXPH1, OCLN, ODC1, ONECUT2, OPRD1, OPRK1, OPRM1, OR2B6, OR5A2, OR6C4, OR6X1, OSBPL5, OSBPL6, OTUB1, OXA1L, P2RX1, P4HTM, PABPC4, PACS2, PAFAH1B1, PAK4, PALLD, PALM, PAM, PANK2, PANK4, PAOX, PAQR9, PARD3, PARD6G, PARN, PARP1, PARVA, PASK, PATL2, PATZ1, PAX5, PAX7, PBX4, PCBP1, PCCA, PCDH7, PCDH9, PCF11, PCGF3, PCIF1, PDE10A, PDE3A, PDE4D, PDE4DIP, PDE6G, PDIA4, PDK4, PDLIM4, PDLIM7, PDZD2, PEAK1, PEBP4, PELI2, PEX10, PFKFB3, PGAP3, PGLYRP2, PGS1, PHACTR1, PHC1, PHF11, PHF19, PHF20, PHF21B, PHOSPHO1, PHTF2, PIGV, PIK3CD, PIK3IP1, PIK3R5, PILRB, PIM1, PIM2, PIM3, PIP4K2A, PIP5K1C, PIPOX, PITHD1, PITPNA, PITPNB, PITPNC1, PITPNM1, PITPNM2, PKM, PKP1, PLAC8, PLAGL1, PLAT, PLAU, PLCL2, PLD1, PLD2, PLD6, PLEC, PLEK, PLEKHA5, PLEKHA6, PLEKHA8, PLEKHF1, PLEKHG1, PLEKHG5, PLEKHG6, PLEKHO2, PLPPR5, PLSCR3, PLXNA1, PLXNA2, PLXNB1, PLXND1, PMAIP1, PMEPA1, PNMA1, PODN, PODNL1, POLK, POLQ, POLRMT, POM121C, POMGNT2, POMT1, POP4, POP7, POU3F1, POU3F2, PPARGC1B, PPBP, PPP1CB, PPP1R13L, PPP1R15A, PPP1R18, PPP1R9B, PPP2R5C, PPTC7, PRAG1, PRDM1, PRDM10, PRDM15, PRDM16, PRDM2, PREX2, PRF1, PRICKLE2, PRKAG2, PRKAR1B, PRKCA, PRKCH, PRKCZ, PRKG2, PRMT3, PRR15, PRR29, PRR4, PRRC2A, PRRT1, PRRT3, PRSS23, PRSS55, PRTG, PRX, PSD, PSMA7, PSMB10, PSMB8, PSTPIP2, PTBP1, PTBP3, PTDSS2, PTGDR, PTGDR2, PTGDS, PTGER2, PTGFRN, PTGS2, PTK2, PTK2B, PTK6, PTK7, PTMS, PTPN12, PTPRD, PTPRJ, PTPRN2, PTPRO, PURA, PUSL1, PVR, PXDN, PXMP4, PYCARD, PYCR1, PYROXD1, PYROXD2, PYY, QRFPR, QTGAL, QTMAN, RAB11FIP1, RAB11FIP4, RAB27A, RAB34, RAB7A, RACK1, RAD51B, RAD52, RAI1, RALA, RALB, RALGDS, RALY, RAP1GAP2, RAPGEF1, RAPGEF3, RARA, RARG, RARRES2, RASA3, RASAL3, RASGRP1, RASSF1, RASSF5, RAX, RBM20, RBM24, RBM26, RBM47, RBM8A, RBMS1, RBP4, RBP7, RBPJ, RCAN1, RCAN3, RCBTB2, RCC2, REC8, RECQL5, REEP4, RELL1, RELT, REM2, RERE, REST, RET, RFX1, RFX5, RFX6, RFX7, RFXAP, RGS10, RGS12, RGS14, RGS17, RGS3, RHBDD2, RHBDL3, RHBG, RHCE, RHD, RHOBTB2, RHOC, RHOG, RIIAD1, RIN3, RIT1, RNF144A, RNF145, RNF216, RNF220, RNF39, RNF4, RNF44, RNGTT, ROR1, RORA, RORC, RPAP3, RPH3A, RPL13, RPL23, RPL28, RPL35, RPL8, RPS15A, RPS18, RPS3A, RPS5, RPS6, RPS6KA1, RPS6KA2, RPS6KA4, RPS6KA6, RPTOR, RRM2B, RRS1, RSPO3, RTL3, RUBCN, RUNX3, RUSF1, RXRA, RXRB, RYBP, RYR2, S100A4, S100A5, S100A6, S100A9, SAFB, SALL1, SALL3, SAMD12, SAMD14, SBNO2, SCARA3, SCD, SCGB3A1, SCIMP, SCN2A, SCN7A, SCN8A, SCN9A, SCOC, SCYL1, SDCBP2, SDF4, SDHA, SDK1, SEC14L3, SECISBP2L, SEL1L3, SELENON, SELENOT, SEMA3B, SEMA3C, SEMA4A, SEMA4B, SEMA4C, SEMA7A, SERINC5, SERPINA1, SESN2, SETD1B, SETD3, SEZ6, SFI1, SFRP1, SFRP5, SFSWAP, SFXN1, SFXN3, SGCE, SGF29, SGIP1, SH2B2, SH2D3A, SH2D3C, SH2D4A, SH2D7, SH3BP4, SHANK1, SHANK2, SHB, SHC1, SHFL, SHISA9, SHLD1, SHROOM3, SIAH3, SIK2, SIK3, SIM2, SIN3B, SIT1, SIX6, SKI, SKOR1, SLA2, SLC11A2, SLC15A1, SLC16A3, SLC18A2, SLC19A1, SLC19A2, SLC1A4, SLC1A5, SLC20A1, SLC20A2, SLC22A15, SLC23A2, SLC24A3, SLC24A4, SLC25A20, SLC25A23, SLC25A42, SLC25A45, SLC25A51, SLC29A1, SLC2A1, SLC2A6, SLC32A1, SLC35H1, SLC37A4, SLC38A10, SLC39A1, SLC39A12, SLC39A5, SLC40A1, SLC43A2, SLC43A3, SLC45A3, SLC47A1, SLC4A4, SLC4A8, SLC50A1, SLC52A3, SLC5A10, SLC5A11, SLC5A4, SLC6A11, SLC6A20, SLC6A3, SLC7A14, SLC9A3, SLC9B2, SLCO3A1, SLCO4A1, SLFN12L, SLFN13, SLITRK2, SLITRK4, SLITRK5, SMAD3, SMAD6, SMAP2, SMARCD3, SMG6, SMG7, SMG9, SMIM3, SMOC2, SMTNL2, SMURF1, SNAPC2, SNCAIP, SNED1, SNTB1, SNUPN, SNX10, SNX15, SNX21, SNX22, SOCS3, SORBS1, SORCS2, SORCS3, SORL1, SORT1, SOX1, SOX13, SOX18, SOX21, SP5, SP8, SPATA31C1, SPATA31H1, SPATA33, SPATC1, SPECC1, SPEG, SPG11, SPIB, SPIDR, SPN, SPRED2, SPSB1, SPTLC2, SQSTM1, SRGAP1, SRGAP3, SRRM2, SRRM3, SRRT, SRSF10, SRSF2, SSH1, SSR3, SSRP1, ST3GAL1, ST6GAL2, ST6GALNAC3, ST6GALNAC6, ST7, ST8SIA6, STAC2, STAT4, STIM2, STK24, STK32B, STK40, STOML2, STON2, STRA6, STX1A, STX2, STXBP2, STXBP4, STXBP5, SULT1C2, SUMF2, SUSD4, SUSD6, SWSAP1, SYDE1, SYN3, SYNCRIP, SYNDIG1, SYNDIG1L, SYNE2, SYNGAP1, SYNGR1, SYNJ2, SYNPO2L, SYT15, SYT2, SYT6, SYTL4, TACC1, TACC2, TAF10, TAF1B, TAFA5, TAMALIN, TANC1, TAOK3, TAP1, TAP2, TBC1D10A, TBC1D14, TBC1D16, TBC1D2B, TBC1D5, TBC1D9, TBCD, TBKBP1, TBX5, TCEA2, TCEA3, TCERG1L, TCF7L2, TCP11, TDRD10, TECPR2, TEKTL1, TELO2, TENM4, TEPSIN, TERT, TEX19, TFPI2, TG, TGFBR2, TGFBR3, THADA, THBD, THBS1, THEM4, THRA, TIAM2, TIE1, TIGIT, TLCD1, TLCD5, TLE3, TLL2, TLR5, TLX3, TM4SF1, TM4SF19, TM4SF5, TMCC1, TMEM114, TMEM119, TMEM131L, TMEM132C, TMEM132D, TMEM150C, TMEM205, TMEM33, TMEM51, TMEM61, TMEM94, TMPRSS3, TMPRSS4, TMPRSS6, TNF, TNFRSF1B, TNFRSF4, TNFRSF8, TNFSF14, TNIK, TNIP2, TNK2, TNN, TNNT3, TNPO1, TNRC18, TNRC6B, TNXB, TOGARAM2, TOLLIP, TOMM40, TOR4A, TP53I13, TP63, TP73, TPD52L2, TPI1, TPK1, TPM1, TPM4, TPST1, TRAF2, TRAF3, TRAF4, TRAF5, TRAF7, TRERF1, TREX1, TRIL, TRIM11, TRIM14, TRIM2, TRIM26, TRIM58, TRIM65, TRIM69, TRIM71, TRIO, TRIP6, TRMU, TRPC4AP, TRPM3, TRPS1, TRPV2, TSC22D3, TSEN34, TSHR, TSHZ3, TSKU, TSPAN1, TSPAN4, TSPAN9, TTC22, TTC24, TTC9, TTLL1, TTLL9, TTPAL, TTYH1, TUBA1B, TUBB, TULP4, TWF2, TXNRD1, TYRO3, TYROBP, UBA3, UBASH3A, UBC, UBE2C, UBE2D3, UBE2E1, UBE2G2, UBE2Z, UBR4, UBTD2, UBXN11, UCP1, ULK4, UNC119, UNC119B, UNC45A, UNCX, UNG, UPF1, USP2, USP22, USP7, UXS1, VARS1, VASH2, VAX1, VAX2, VEGFC, VGLL4, VIM, VIPR2, VKORC1, VMP1, VPS13D, VPS25, VPS37B, VPS52, VSTM2A, VSX1, VWA7, VWCE, VWF, WASF2, WBP1L, WDFY3, WDR18, WDR26, WDR37, WDR5, WDR83, WDR91, WHRN, WIPF1, WIPF2, WIZ, WLS, WNK1, WNT6, WNT8B, WRAP73, WT1, WWC3, WWOX, WWTR1, XKR6, XPNPEP1, XPO1, XPO6, XRCC3, XXYLT1, XYLT1, ZAP70, ZBTB16, ZBTB17, ZBTB20, ZBTB25, ZBTB4, ZBTB46, ZBTB7B, ZC3H11A, ZC3H12A, ZC3H12D, ZC3H3, ZCCHC14, ZDHHC14, ZDHHC7, ZEB2, ZFAND2B, ZFHX3, ZFP28, ZFPM1, ZFYVE21, ZGLP1, ZIC1, ZIC2, ZIC3, ZIC5, ZMIZ1, ZMYM5, ZMYND8, ZNF19, ZNF20, ZNF232, ZNF267, ZNF34, ZNF354B, ZNF362, ZNF385D, ZNF454, ZNF485, ZNF581, ZNF608, ZNF611, ZNF652, ZNF668, ZNF677, ZNF689, ZNF710, ZNF747, ZNF764, ZNF808, ZNF827, ZNRF1, ZNRF2, ZNRF3, ZP1, ZP2, ZSCAN18
